Paper: PMC4807835 (part 2 of 2)
Gene lists read by software from the paper's tables and supplementary files (Rummagene). Names were converted to human gene symbols, whatever the organism studied; row order is not kept.

Column: pgen.1005908.s022.xlsx-IBD-HV_CD8_T_cell-SYMBOL
Genes (290): ABCA2, ABO, ACADM, ACO1, ACP2, ACTA2, ACVR1B, ACVR2B, ADARB1, ADCY3, ADH5, AFG2B, AHI1, ANK3, ANO5, ARSA, AS3MT, ATF1, ATG7, ATP1B2, B3GALNT2, B4GALT1, BAK1, BARD1, BCKDHA, BDH2, BLID, BLK, BLTP3A, BORCS7, BPI, BTN2A2, BTN3A1, C11orf21, C11orf58, C1QTNF6, C2CD5, C4BPA, C4orf33, CANX, CCDC122, CCDC167, CCDC171, CCDC88C, CCND3, CCT8, CD52, CDC26, CEP85L, CHRNA5, CLCN6, CLSTN3, CMTM8, CNPPD1, COG5, CPAMD8, CTDNEP1, CTH, CTNNAL1, CTSK, CTSW, CUBN, CZIB, DBNDD1, DCBLD1, DCTN5, DDIAS, DDT, DDX28, DEPTOR, DGKD, DISC1, DUSP14, DUSP3, EDN3, EEF1AKMT3, EFEMP2, EIF3F, EIF6, EMC9, ENTPD1, EPHA1, ERAP1, ERAP2, ERI1, ERICH1, EXOC2, FABP2, FADS2, FAM13A, FAM167A, FARP2, FARS2, FAS, FASN, FCRL3, FIGNL1, FLCN, FN3KRP, FRRS1, FUT8, GATM, GDI2, GM2A, GNA12, GRAMD1B, GRB10, GSDMB, H1-1, H2BC13, HDDC3, HKDC1, HLA-DRB5, HMGN4, HOXB2, HOXB4, HSD17B13, IFRD1, IGFBP3, INPP4A, INPP5B, IQCB1, IRF7, ITPR3, KCNN4, KLHL8, KLRC2, KLRC3, KMT5A, KNSTRN, LACC1, LACTB2, LDAH, LEPR, LGALS3, LNPK, LPAR2, LPAR3, LRFN2, LRRC8C, LY9, MAN2C1, MARS2, MCM8, MGMT, MICAL1, MLKL, MMUT, MPZL2, MRPL18, MSH4, MT1F, MTHFR, MVB12B, MX1, MXI1, MYCBPAP, NAAA, NARS2, NCOA4, NCOA7, NDUFAF4, NINJ1, NLRP2, NOC3L, NTAN1, NUCB2, NUDT7, NUP205, OCEL1, ORMDL3, PARP10, PAX8, PEAK1, PECR, PEX6, PHF11, PIK3IP1, PLCL1, PLEK, PLEKHA1, PLEKHG1, PLEKHG5, PLEKHH2, PLOD1, PLTP, PM20D1, POMC, PPID, PPP5C, PRMT2, PRMT6, PRPSAP1, PRTFDC1, PTGDS, PTGIR, RAB6B, RAD51B, RAD51C, RASGEF1A, RBM6, RBMS2, RCBTB1, RHD, RIPK2, RNASET2, RNFT1, RPA2, RPL10A, RPS28, S100B, SERAC1, SERPINI1, SETD9, SGF29, SIDT1, SKAP2, SLC12A7, SLC18B1, SLC22A5, SLC25A1, SLC25A29, SLC4A7, SLC67A1, SLC7A8, SLC9B2, SMARCE1, SNX11, SNX20, SNX32, SPATA7, SPATC1L, SPNS1, SPOCK3, SPRYD4, SPTBN1, SRD5A3, SRR, ST6GALNAC3, ST6GALNAC6, STARD7, STX2, SYNGR1, TARP, TAS2R14, TAS2R31, TAS2R43, TBC1D7, TBKBP1, THEM4, THEMIS2, TMC4, TMEM258, TMEM60, TMEM80, TMPRSS3, TOMM40L, TOMM7, TPD52, TRIM14, TRIM37, TSPAN32, TUBD1, TUFM, UBASH3A, UBQLNL, UBXN11, ULK4, USP22, USP40, USP53, UVSSA, VPS53, VRK1, WDR41, XYLB, YBEY, ZFP90, ZNF100, ZNF208, ZNF223, ZNF230, ZNF257, ZNF493, ZNF577, ZNF593, ZNF793, ZNF879, ZSCAN23, ZSCAN9

Column: pgen.1005908.s022.xlsx-IBD-HV_Monocyte-Mapped_gene
Genes (396): ABCC5, ABL2, ABO, ACADM, ACO1, ADCY3, ADCY9, ADH5, AFG2B, AGAP2, AHI1, ALDH1L2, ALDH7A1, ANKS1A, ANXA4, ARFGEF2, ARHGEF17, ARMS2, ARSA, ASAP3, ASRGL1, ASTN2, ATG16L1, ATG7, ATP11A, ATXN2L, ATXN3, BABAM1, BAIAP2L1, BAK1, BARD1, BAZ1B, BLTP3A, BOLL, BRD1, BST1, BTBD1, BTD, BTN1A1, C11orf65, C4BPB, C9orf72, CANX, CARD9, CARS1, CASR, CASS4, CAVIN3, CBL, CCDC170, CCDC57, CCDC69, CCDC88A, CCDC88C, CCND3, CCR3, CD109, CD247, CD36, CD40, CDC25B, CDC42BPB, CDKN2A, CDKN3, CEACAM21, CENPE, CENPO, CENPU, CEP152, CEP43, CEP85, CERS2, CHEK2, CHRNA3, CHRNA5, CHRNB4, CIMAP1B, CLEC16A, CLEC2D, CLN3, CLOCK, CMKLR1, CMSS1, CNDP2, CNNM2, COG6, COPZ1, CPAMD8, CPED1, CRCP, CSGALNACT1, CST3, CSTA, CSTPP1, CTC1, CTH, CTSS, CYP4F8, DAGLA, DAGLB, DCBLD1, DENND4A, DGKH, DIP2B, DIPK1A, DKKL1, DLG4, DMAC2, DMGDH, DNAH11, DNAJC27, DNM2, DOCK7, DPEP2, DPEP3, DUSP14, DUT, EDC4, EFCAB10, EFCAB13, EFR3B, EHD3, EHF, ELL2, EMC10, EPB41L2, ERAP1, ERAP2, ERI1, ERP44, ETFDH, ETV5, EVI5, EXOC2, F5, FADS1, FADS2, FADS3, FAM184B, FAM3B, FARP2, FAS, FBN2, FBXO40, FCER1A, FCGR2A, FCRL3, FOXP4, FUT8, GAB2, GALNT2, GATD3, GFOD2, GLS2, GNA12, GP1BA, GP6, GPATCH1, GRIP1, GZMB, HAUS1, HELQ, HSPA12A, HTRA1, HYKK, IFNGR2, IFT88, IL10, IL13, IL17D, IL27, ILRUN, INVS, IPMK, IREB2, ITGA11, ITGA4, ITGA6, ITGA9, ITIH1, ITIH4, ITPR3, IVD, KATNAL2, KCNN4, KCNQ1, KIF5B, KSR1, LACC1, LACTB, LAMC2, LDAH, LEMD2, LIPA, LMTK2, LPL, LRIG1, LRRC8B, LSP1, MACO1, MADD, MAGOH, MAML1, MAML3, MAN2A2, MAP3K1, MAP3K7CL, MAU2, MAVS, MCM3AP, MCM8, MED12L, MERTK, METTL6, MFAP2, MFN2, MFSD2A, MFSD2B, MGAT3, MGMT, MICAL3, MLN, MLXIPL, MMP24, MMUT, MOB3B, MOV10L1, MPHOSPH9, MS4A6A, MTHFR, MTMR4, MUC1, MX1, MYO1D, MYRF, NADSYN1, NAPRT, NCAN, NDUFAF6, NECTIN2, NEDD4, NFE2, NIPSNAP3A, NIPSNAP3B, NISCH, NME8, NOP9, NR1H3, NT5DC3, NUCKS1, NUTF2, OPA3, OPN1SW, OPTN, OR51B6, PALB2, PAPSS2, PAX8, PBRM1, PCM1, PDE2A, PDE4B, PHACTR1, PHF19, PHRF1, PIEZO2, PIK3C2A, PIWIL4, PKNOX1, PLCE1, PLCL1, PLEC, PLEK, POLG, PPARA, PPID, PPIL6, PPM1E, PPP1CC, PPP4R3B, PPP5C, PRPF3, PSKH1, PTPRJ, PUS7, PVR, PYROXD2, RABEP2, RAP1A, RASA2, RBM5, RBM6, RBMS2, REL, RFT1, RFWD3, RNF19A, RNPEP, ROS1, RPN1, RPS6KB1, RTCB, S100P, SBNO1, SCAMP3, SCLT1, SDAD1, SERINC2, SGIP1, SH2B1, SHTN1, SLC12A7, SLC22A4, SLC22A5, SLC25A44, SLC27A1, SLC2A4, SLC30A4, SLC31A1, SLC39A11, SLC39A6, SLC45A4, SLC7A6, SLTM, SMARCAD1, SMG6, SMPDL3B, SNCA, SOX6, SP110, SPRYD4, SPTBN1, SRR, STARD3NL, STAT2, STK36, STX2, STX6, STXBP4, SUCLG2, SVIP, SYNE1, SYNRG, TANC1, TBCE, TDRD9, TENM4, TEX14, TFR2, TGFBI, TIAM1, TJP2, TLR1, TLR10, TMC4, TMEM229B, TMEM245, TMEM258, TMEM50A, TNFSF14, TNFSF15, TOMM7, TPM1, TRAF1, TRDMT1, TRIM46, TRIM66, TSPAN14, TTC39B, TTLL5, TYMP, UBXN11, ULK4, USP1, USP22, USP53, UVSSA, VAMP1, VAV2, VRK1, WASF2, WDFY4, WDR1, WDR19, WDR41, XBP1, YWHAG, ZAN, ZBTB38, ZC3H12C, ZFP90, ZGRF1, ZNF142, ZNF230, ZNF577, ZNF732

Column: pgen.1005908.s022.xlsx-IBD-HV_Monocyte-SYMBOL
Genes (500): ABCC5, ABO, ACADM, ACO1, ACP2, ACTA2, ADAM28, ADCY3, ADCY4, ADCY9, ADH5, AFF3, AFG2B, AHI1, AKAP7, ALDH1L2, ALDH7A1, ANK1, ANKH, ANP32E, ANPEP, ANXA4, APIP, ARHGAP12, ARHGEF17, ARID5A, ARL4C, ARSA, ARSB, AS3MT, ASAH1, ASRGL1, ATF1, ATG7, ATIC, ATM, ATP11A, ATP1B2, ATP5F1A, ATXN3, AURKB, B3GALNT2, B3GNT2, B3GNT8, BAK1, BARD1, BCKDHA, BDH2, BIN1, BLTP3A, BMF, BORCS7, BRI3, BSPH1, BST1, BYSL, C11orf21, C11orf58, C4BPA, C4orf33, C5, CALU, CAMSAP2, CANX, CASS4, CAVIN3, CBX3, CCDC122, CCDC15, CCDC171, CCDC88C, CCR1, CCR5, CCT8, CD109, CD247, CD300LF, CD36, CD40, CD52, CD63, CDC25B, CDC26, CDC42BPB, CDCA7L, CDK2AP1, CDKN2A, CDKN2B, CDKN3, CDPF1, CEACAM21, CENPQ, CENPU, CENPV, CEP152, CEP43, CHRNA5, CISD1, CLCN6, CLIC4, CLN6, CMKLR1, CMSS1, CNDP2, COG6, COLQ, COPS3, COPZ1, CPAMD8, CPED1, CPT1B, CRYZ, CSE1L, CSGALNACT1, CST3, CSTA, CTDNEP1, CTH, CTNNAL1, CTSG, CTSW, CTSZ, CUBN, CYB5R2, CYP27A1, CYP4F3, CYRIA, CZIB, DAGLA, DCBLD1, DCTN5, DDB2, DDT, DEXI, DGKE, DGKH, DHCR7, DISC1, DNAJC15, DOCK7, DPAGT1, DUS2, DUSP14, DUT, DYNLT5, EDNRB, EEF1AKMT3, EHD3, EHF, EIF3F, EIF6, ELL2, ELP2, ENTPD7, ENTR1, EPHA1, EPHB4, ERAP1, ERAP2, ERG28, ERLIN1, ETFDH, ETV5, EVI5, EXOC2, EXOC5, EXOSC9, F13A1, F5, FADS2, FADS3, FAM167A, FAM216A, FAM220A, FAM3B, FANCI, FARP2, FARS2, FAS, FASN, FBN2, FBXW8, FCAR, FCER1A, FCGR2A, FCRL3, FILIP1L, FKBP2, FKBP6, FLCN, FOXP4, FUT8, FZD1, GALNT2, GATM, GLMP, GLT1D1, GM2A, GNA12, GPBAR1, GPN3, GPR87, GRINA, GYS1, H2BC13, HACD3, HDDC3, HELB, HINT1, HLA-DRB5, HMGN4, HORMAD1, HOXB2, HRK, HSD17B13, HTRA1, ICOSLG, IFNGR2, IFT88, IGFBP7, IL10, INKA2, INVS, IQCB1, IREB2, IRF7, ITGA4, ITGA6, ITGA9, ITPR3, IVD, JAML, KCNG2, KCNN4, KCNQ1, KDM4C, KIF18A, KLF9, KLHDC7B, KLRC3, KNSTRN, KSR1, LACTB, LAMC1, LAP3, LDAH, LILRA3, LIPA, LMNB1, LPL, LRIG1, LRP12, LRP3, LRRC8B, LTB4R, MAML3, MAN2C1, MAP3K1, MAP3K6, MAP3K7CL, MAP6D1, MARS2, MC4R, MCM8, MERTK, MFHAS1, MFN2, MGMT, MICAL3, MIF, MINDY2, MLC1, MMUT, MOB3B, MOCS2, MOSPD3, MPO, MR1, MRPL51, MRPS18C, MS4A4A, MS4A6A, MTMR3, MX1, MXRA7, MYCL, MYO1D, NAAA, NAGA, NAPRT, NARS2, NECTIN2, NEDD4, NEGR1, NIPSNAP3A, NLRP2, NME8, NOD2, NT5DC2, NT5DC3, NUCB2, NUDT7, OCEL1, OPTN, OR51B5, P4HA2, PADI2, PAPSS2, PAQR6, PARD6A, PARP10, PAX8, PDE4B, PDK1, PEX6, PGLS, PHACTR1, PHLPP2, PIAS2, PIEZO2, PIWIL4, PKNOX1, PLCL1, PLEK, PNPT1, POMC, PPID, PPM1N, PPP2R5A, PPP5C, PRIM1, PRKAR2B, PRMT6, PRRG4, PRXL2A, PSAP, PSMB10, PTPRJ, PUS10, PUS7, PVR, PXDN, PYROXD2, RAB29, RAD51C, RAD9B, RASL11A, RBM6, RBMS2, RCBTB1, RFT1, RFWD3, RGS1, RHD, RMND1, RNASET2, RNPEP, RPA2, RPN1, RPS27A, RTCB, S100P, SART1, SART3, SCO2, SELP, SEPTIN8, SERINC2, SETD9, SFMBT1, SGF29, SHTN1, SLC12A7, SLC22A4, SLC22A5, SLC25A1, SLC25A28, SLC25A29, SLC2A9, SLC39A11, SLC41A1, SLC44A2, SLC45A4, SLC67A1, SLC6A16, SLC7A6, SMARCAD1, SMARCE1, SMG5, SMOX, SMPD2, SNCA, SNX20, SNX29, SP140, SPA17, SPAG1, SPAG7, SPART, SPATS2L, SPIB, SPMIP7, SPNS1, SPRYD4, SPTBN1, SRD5A3, SRR, SSR3, STAB1, STARD10, STARD3NL, STARD7, STAT2, STX2, STXBP4, SUCLG2, SVIL, SVIP, SYNE1, SYNGR1, TAS2R19, TAS2R20, TAS2R31, TAS2R41, TAS2R43, TAS2R50, TAS2R60, TBC1D12, TBC1D7, TBKBP1, TCEA3, TDRD9, TENM4, TGFBI, THBD, TIA1, TIAM1, TJP2, TLR1, TLR6, TM6SF1, TMC4, TMEM229B, TMEM51, TMEM64, TMEM80, TMEM91, TMT1B, TNFSF14, TNFSF15, TNNI2, TOMM40L, TOMM7, TOR3A, TP53I3, TP53INP1, TPST1, TRANK1, TRIM13, TRIM32, TRIM37, TRIM38, TRIM66, TSSK6, TTC21A, TTC28, TTC39B, TUBD1, TUFM, TXLNB, TYMP, ULK4, USP22, USP49, USP53, VAMP2, VAV2, VRK1, WDFY4, WDR19, WDR41, WDSUB1, XBP1, YBEY, ZBED4, ZBTB38, ZC3H12C, ZDBF2, ZDHHC18, ZFP90, ZGRF1, ZNF100, ZNF223, ZNF257, ZNF493, ZNF577, ZNF670, ZNF708, ZNF879, ZP3

Column: pgen.1005908.s022.xlsx-IBD-HV_Neutrophil-Mapped_gene
Genes (247): ABHD12, ABO, ACO1, ADCY3, ADH5, AFG2B, ALDH2, ALOX5AP, ANGPTL4, ANKLE1, ANKS1A, ANXA4, APEH, ARHGEF17, ARSA, ASRGL1, ATF1, ATG16L1, ATXN1, ATXN2L, BABAM1, BAK1, BARD1, BET1L, BOLL, BRD1, BSN, BST1, BTN1A1, C11orf65, C1GALT1, C4BPB, CARD9, CARS1, CBS, CCDC69, CEACAM21, CEP43, CEP85L, CERS2, CFH, CHI3L1, CIMAP1B, CNDP2, CPN1, CRCP, CSGALNACT1, CTBP2, CTSS, DAGLB, DIP2B, DIPK1A, DLG4, DLGAP5, DMAC2, DNHD1, DNMT3B, DPEP2, DPEP3, DUT, EFCAB11, EFCAB13, ELL, ELL2, ENTPD6, ERAP1, ERAP2, ETFA, ETFDH, ETS1, EVI5, F2, F5, FADS1, FADS2, FADS3, FAM184B, FAM3B, FARP2, FAS, FBN2, FBXO31, FBXO40, FCGR2A, FDFT1, FHL5, FRK, FUT2, GALNT2, GLB1L3, GP1BA, GPR65, GPSM1, GTF2H5, H6PD, HAUS1, HIF1AN, HYKK, IL17REL, IL18R1, IL18RAP, IPMK, IPPK, IREB2, ITGA11, IVD, KATNAL2, KCNN4, KIAA0513, KIF16B, KIF1B, KSR1, LEPR, LIMK2, LRRC8B, LRRC8C, MACIR, MACO1, MAML3, MAP3K7CL, MAPK1, MCM3AP, MFN2, MFSD2B, MIMS1, MLXIP, MMP24, MMUT, MPHOSPH9, MPV17L2, MS4A3, MS4A4E, MS4A6A, MST1, MTF1, MTHFR, MTMR4, MYO1D, MYRF, NAA25, NADSYN1, NAPRT, NCAPD3, NFE2, NLRC5, NOD2, NOP9, NSUN2, NT5DC3, NUCKS1, PALB2, PARK7, PAX8, PCGF3, PCM1, PDE2A, PIGU, PKNOX1, PLA2G6, PLCL1, PLEC, PPID, PPIL6, PPM1E, PPP1CC, PPP5C, PRPF3, PSMD13, PTCD3, RABEP2, RBM5, RFWD3, RNASET2, RNF145, RNF146, RNF19A, RNPEP, RPS6KB1, S100P, SACK1E, SBNO1, SCAMP3, SCGB1A1, SCLT1, SDAD1, SEMA7A, SERINC2, SH2B1, SIN3A, SIRPG, SKAP2, SLBP, SLC25A44, SLC2A4, SLC2A9, SLC6A9, SLC7A6, SLC7A9, SLC9A4, SMPDL3B, SNX29, SOX6, SPTBN1, SSTR3, STARD3NL, STK36, SUMF1, SUSD2, SYNE1, TBCE, TBCK, TDRD9, TEX14, TFPT, TGFB1, TGFBRAP1, TGM3, TIMP2, TJP2, TLR1, TLR10, TMC4, TMEM106B, TMEM229B, TMEM258, TMEM45B, TMEM50A, TNFRSF1A, TNFSF15, TOMM7, TYMP, ULK4, USP22, VPS13C, VPS53, VRK1, WDFY4, WDR19, WDR41, WHRN, ZAN, ZBTB38, ZDHHC6, ZFP90, ZNF142, ZNF230, ZNF626

Column: pgen.1005908.s022.xlsx-IBD-HV_Neutrophil-SYMBOL
Genes (333): ACAD8, ACADVL, ACO1, ACSL5, ACTA2, ADCY3, ADH5, AFG2B, ALDH2, ALOX5AP, ANP32E, ANXA4, ARG1, ARHGEF17, ARID5A, ARRDC4, ARSA, AS3MT, ASAH1, ASRGL1, ATF1, ATM, ATP5F1A, ATP6V0B, ATXN1, B3GALNT2, B3GNT2, B3GNT8, BAK1, BARD1, BCKDHA, BET1L, BLTP3A, BORCS7, BST1, C11orf21, C11orf58, C1GALT1, C4BPA, C4orf33, CALML4, CAMK1D, CAMTA2, CBS, CCDC171, CCDC66, CCR1, CCR3, CCT8, CD38, CDK2AP1, CEACAM21, CENPP, CENPQ, CEP85L, CFHR1, CHI3L1, CHURC1, CISD1, CLCN6, CLIC4, CLN6, CLTCL1, CNDP2, COPS3, CPNE8, CPT1B, CRCP, CSGALNACT1, CSTPP1, CTBP2, CTDNEP1, CTSB, CTSK, CYP27A1, DBP, DCTN5, DDT, DDX1, DHCR7, DISC1, DNAJC27, DNASE2, DNHD1, DNMBP, DPEP3, DUT, EBF1, ECHDC1, EIF6, ELL2, ENTR1, EPHB4, EPPK1, ERAP1, ERAP2, ERICH1, ERLIN1, ETFA, ETS1, EVI5, EXOSC9, F13A1, F5, FAAP24, FADS2, FAM220A, FAM3B, FBN2, FBXW8, FCGR2A, FIG4, FLCN, FUT7, GALNT2, GBA1, GGT5, GLMP, GM2A, GOLPH3L, GP1BA, GPN3, GPR65, GSAP, GYS1, H6PD, HIF1AN, HLA-DRB5, HMGA1, HMGN4, HORMAD1, HRK, HSD17B13, IFT88, IL18RAP, INPP5B, IQCB1, IREB2, IRF8, ITPR1, JMJD6, KCNG2, KCNJ15, KCNN4, KIAA0513, KIF16B, KLF9, KMT5A, KNSTRN, KSR1, LAP3, LBH, LEPR, LGALS3, LILRA3, LILRA5, LRRC25, LRRC8B, LRRC8C, LTB4R, LTBR, MAML3, MAN2C1, MAP1LC3A, MAPRE1, MARK4, MAT2A, MCAT, METTL23, MFN2, MICAL1, MIF, MIIP, MLXIP, MOSPD3, MRPL18, MRPS35, MS4A6A, MST1, MTHFR, MXRA7, MYBPH, MYEF2, MYO1D, NAA30, NAAA, NAGA, NAPRT, NCOA4, NEGR1, NLRC5, NLRP6, NOD2, NT5DC1, NT5DC3, NUDT5, OCEL1, PAQR6, PARK7, PCGF3, PDE8A, PDK1, PEX6, PGD, PIAS2, PICK1, PIM3, PKNOX1, PLAU, PLCL1, PLEC, PLK1, PLOD1, PNMA8A, PPID, PPIP5K2, PYGB, RAB29, RAB3A, RAD50, RAD51C, RAP2A, RASL11A, RBM6, RCBTB1, RFWD3, RGS1, RHD, RMI1, RNASET2, RNF185, RNFT1, RNFT2, RNMT, RNPEP, RPA2, RPS28, S100P, SACK1E, SELP, SEMA7A, SERAC1, SERINC2, SETD9, SF3A3, SIRPG, SKAP2, SLBP, SLC12A1, SLC22A4, SLC22A5, SLC25A1, SLC2A5, SLC2A9, SLC45A4, SLC49A3, SLC67A1, SLC7A6, SMG5, SMPD2, SMPDL3B, SNX20, SNX29, SPAG1, SPAG7, SPATA7, SPP1, SPTBN1, SRD5A1, SREBF1, SSTR3, ST3GAL5, STARD10, STARD3NL, SURF1, SYNE1, SYNJ2, TARP, TAS2R41, TAS2R43, TAS2R60, TBC1D7, TBCK, TBKBP1, TDP1, TDRD9, TGFBRAP1, TGM3, TIMP2, TJP2, TLR1, TMC4, TMEM106B, TMEM229B, TMEM45B, TNFRSF1A, TNFSF15, TOMM7, TP53I3, TRIB3, TRIM37, TTLL4, TUBD1, TUFM, TYMP, UBASH3B, UFL1, ULK4, USP22, UVSSA, VPS13C, VPS53, VRK1, WDFY4, WDR19, WDR41, WHRN, WLS, YBEY, YPEL1, ZBED11, ZBED4, ZBTB38, ZCCHC14, ZFP90, ZNF100, ZNF230, ZNF493, ZNF626, ZNF708, ZNRF1, ZPR1, ZYX

Column: pgen.1005908.s022.xlsx-IBD-HV_B_cell-Mapped_gene
Genes (94): ABO, ACO1, ACTN4, AFG2B, AHI1, ANKS1A, ARSA, ATXN2L, B4GALT1, BARD1, BLK, BTN1A1, C4BPB, CACNA1I, CFH, CMKLR1, CTSS, DMAC2, DOCK7, DUSP14, EFCAB13, ERAP1, ERAP2, ETFDH, EYA1, FADS1, FADS2, FADS3, FARP2, FAS, FCRL3, FGFBP2, GLS2, GNA12, GSDMB, IKZF3, IL2RB, IRF8, LDAH, MACO1, MCM3AP, MIA3, MMUT, MTF1, MUC1, MXI1, MYRF, NIPSNAP3A, NIPSNAP3B, NUCKS1, OPTN, PALB2, PAX8, PHF19, PLCL1, PLEC, PPID, PPIL6, PPM1E, PPM1K, PPP5C, QRICH2, RABEP2, RBMS2, RNPEP, RPS6KB1, SCAMP3, SCLT1, SH2B1, SLC12A7, SLC15A2, SLC31A1, SLC39A6, SMG6, SOX6, SPRYD4, STN1, STX2, STXBP4, SUPT3H, SYNGR1, SYNRG, TMEM258, TMEM50A, TOMM7, TRA, TRAF1, ULK4, USP1, USP22, WDR41, ZFP90, ZNF577, ZNF614

Column: pgen.1005908.s022.xlsx-IBD-HV_B_cell-SYMBOL
Genes (112): ABO, ACO1, ACTA2, ADAMTS6, AFG2B, AHI1, ARSA, B4GALT1, BARD1, BCKDHA, BLTP3A, BTN3A1, C11orf58, C4BPA, C4orf33, CENPV, CFHR1, CFHR3, CMKLR1, CTSK, CTSZ, DBNDD1, DCTN5, DDT, DOCK7, DUSP14, EAF2, ELP2, ENTHD1, ERAP1, ERAP2, EYA1, FADS2, FAM167A, FAM177B, FARP2, FARS2, FCRL3, FGFBP2, FLYWCH1, GATM, GLMP, GNA12, GREM2, GSDMB, HLA-DRB5, HOXB2, HSD17B13, IL2RB, INPP5B, IRF8, LDAH, LGALS4, LILRA3, LSS, LYRM4, MAN2C1, MARS2, MICAL1, MMUT, NIPSNAP3A, OPTN, OR10G2, ORMDL3, PARP10, PLEK, PM20D1, PPID, PPM1K, PPP5C, PRMT6, PRPSAP1, PTCH1, RAD51C, RAP2A, RBMS2, RCBTB1, RHD, RNPEP, RPL22L1, RUNX3, SETD9, SLC12A7, SLC15A2, SLC18B1, SLC22A5, SLC31A1, SMNDC1, SPRYD4, SRR, STN1, STX2, STXBP4, SUPT3H, SYNGR1, TAS2R31, TAS2R43, TBKBP1, TICRR, TOMM7, TRAF1, TSPAN32, TUBD1, TUFM, ULK4, USP22, WDR41, ZFP90, ZNF100, ZNF577, ZNF614, ZSCAN23
